Paper: PMC9313526 (part 1 of 7)
Gene lists read by software from the paper's tables and supplementary files (Rummagene). Names were converted to human gene symbols, whatever the organism studied; row order is not kept.

Column: elife-68035-supp3.xlsx-Hoja1-UP_in_AMIQ_hESC-hAEC_vs
Caption: conditions, naïve (2iL +Gö, 3iL, 5iL/FA and XAV939), and expanded hPSC (Figure 4C and **Supplementary file 3**)  ‘Intermediate genes’ upregulated in AMIQ human embryonic stem cells (hESC)-human amniotic epithelial cells (hAEC)
Genes (14): TGM2 KCNN4 GBP2 VTCN1 DSC3 C1orf21 CERCAM ODAM KANK4 RBBP8NL IGFBP3 WNT6 CLIC3 KRT7

Column: elife-68035-supp1.xlsx-vs_AMIQ_hESC-iMEF-Unnamed_0
Caption: hESC-iMEF, AMIQ hESC-iMEF, AMIQ hESC-iMEF-CM, AMIQ hESC-hAEC-CM, and hAEC, respectively (Figure 3—figure supplement 1, **Supplementary file 1**)  List of genes with differential expression in AMIQ human embryonic stem cells (hESC)-human amniotic epithelial cells (hAEC) compared to other culture conditions
Genes (661): EPN3 CRISPLD2 RAB25 ITGB6 STOML3 CFTR BST2 ACTG2 CXorf49 LMO3 ENKUR GREM1 FOXJ1 TGFBI ZNF705A BAALC EPHA4 KCNA1 H2AC7 HAPLN1 CNTN4 DRD4 PRSS23 MAP2 HMX3 HES5 PCDH8 ZNF253 PEG3 ZNF880 UNC5C CFAP77 LRRC17 FHOD3 ARID3C PAX8 KRT34 LGALS3BP IP6K3 FIGNL2 ADGRL4 TMEM114 CERCAM BOC LRRC4B KCNJ13 BEAN1 EREG ADAM12 CCN2 IER3 NCALD LOXL2 CLDN9 BTBD17 CAPS PAX6 FAP FNDC7 UPK2 PDE3A CDKN1B DERA GREB1L CDH10 GLUD2 DEPP1 COL1A2 CBLN4 WFIKKN1 GPR55 CPA4 DHRS2 ARL4C HMCN2 ANXA8L1 LAMC2 GALP CDKN2B ODAM CNTN3 CPXM2 TMEM119 SEZ6L C19orf33 RAX PCDHGC4 ITGA11 GCKR LYPD1 SYNC SPATA31A6 COL2A1 HCK ZIC5 DAPL1 RGCC PSD2 BCO1 DLX3 DEFB4B MGLL IFIH1 HPSE2 CCDC80 CSF1R ID2 AQP9 ME3 SOX21 ZNF436 EDN1 STING1 HAND1 SPATA31A7 COL3A1 KCNC3 TBX2 KCNA5 PPP1R14C ZNF732 DAPP1 CLEC10A ZAR1 ANPEP LIX1 GPBAR1 ZNF385D PLAU LRRTM1 C1orf87 FAM181A PAPLN NPTX1 CCDC177 EN2 SALL1 TIMP3 MAF CDH6 DAZL FBN2 RNF223 PSTK ABCA12 CCIN TNFAIP3 PCDHGB6 KCNN4 SRCIN1 SPAG6 GBP2 CLEC7A NECTIN4 MUC16 CRB2 EBF4 CYP17A1 PRTG CUZD1 SLITRK6 ABLIM3 SNAI2 BLNK TGFB2 TMEM71 LFNG SIX6 SERPINE1 GJA10 CXCL8 FOXC2 ATP10D DIPK1C ADRA2A NOG MFGE8 DMRTA2 DCST2 ABCA4 SLC39A2 ERAP2 LAMA3 GATA3 GAS1 EPGN H4C14 STK32A LIN7A SLITRK2 NR2F1 GPR61 LHX8 ZNF354C MOV10 PLEKHB1 PHC2 SOX9 TNFRSF4 FEZF1 ART4 LUM BMP3 GABRG1 MYO7B JPH2 LHX2 DPYSL5 FN1 COXFA4L3 TNXB CYP1B1 SLAMF8 SPRR2A DMBX1 NRCAM PLSCR5 TSPAN11 ZBED2 DLX2 TRIM55 GDPD2 VIPR2 ANKK1 EDN2 PLCH2 SLC22A7 VTCN1 HBZ ADAMTS18 IL22RA1 HOMEZ MIP ST8SIA6 GPR142 HRH1 DKK1 SLC38A8 CST6 TINCR RGS4 SERPINA2 SLC6A16 HTRA3 MYF5 FAM180A RHCG CD274 DUOXA1 CDSN LGI1 ASTN1 KRT17 AGR2 CYP1A1 TTC29 CITED2 SP8 GGTLC2 SFRP1 ENC1 SHISA2 FJX1 DSC3 GNA15 ZIC1 FGF3 WNT8B IRX2 C1orf21 HSPB7 ZNF503 ANXA8 KCNIP1 GLIS3 ATP1A2 MAP1LC3C VGLL1 SMYD1 TLR4 MAFB KLHL10 CACNA2D4 PAMR1 COL13A1 ERP27 CABP7 DGKI CXorf49B SLX1B MYF6 UPK1B FLRT3 FRZB ZNF677 ADGRF5 PTPRT RTL1 NEDD9 WNT1 ILDR2 TACSTD2 WSCD2 NIPAL4 LHX5 FNDC1 SFTPA2 WLS PTPRO PLAGL1 OTX1 NNAT CDKN2A ZNF662 REG4 CYP26B1 LRRC4 DUSP1 RHBDL3 WNT7A KCNH1 SCN4B NTF3 IFI6 HES3 OLIG3 XAGE2 CTSF CDH9 RAB7B NCR3 C11orf96 ACSM1 TRPM3 FOLR1 LUZP2 SYCE3 SKIDA1 TTR NPFF NTMT2 HHIP GDF6 ACP4 GABRA2 LHX4 COX6B2 CNTN6 SOX1 LTB RSPO1 CXCL2 PYGM CRABP2 ADGRF4 ULBP2 SEMA5B PYDC1 SECTM1 KLHL14 POU3F4 PDYN SLC16A9 RFX4 ZFHX4 CMTM5 NEUROG2 NPR3 TMEM132E TGM2 TRPC4 CLDN4 C6orf141 HESX1 TYRP1 ACOT12 SGCA THSD4 TEKT5 NAALADL2 NECAB2 NID2 HMGCLL1 KRT23 KLHL30 MSLN CIMAP1B TREX1 MAPK10 SHANK1 GC ARX CYP26C1 WNT7B PALLD SERPINA9 SIX3 TMEM265 ASTL MYL3 FXYD6 C1QL4 ZNF763 GUCY1B1 GALNT5 OTOF STPG2 RLBP1 ODAPH LRRC24 RRAD LEF1 WNT6 CAMK2A MEIOB FBLN7 S100A14 AQP1 FGFBP3 SYT10 CDH23 GLI3 PLAUR FOXL1 CLVS1 ADGRG1 ZNF521 ROPN1 ZNF536 MSX2 KRT16 FEZ1 VMO1 NCAM2 TCP11 SEMA3C EPAS1 XKR5 ENDOU BARHL1 RSPO2 SCUBE3 MFNG PRMT8 TMEM169 SERPINB7 IRX1 BAHCC1 FOXP4 SLAMF9 C1orf105 VIM RGS22 FZD2 SLC16A4 KLHDC7B SORCS2 SMIM5 DKKL1 POU3F2 CTNNA2 GLIPR2 BNIPL CSF2RB SLITRK1 TNF FAXDC2 OTX2 LMX1A PCDHGB7 DLL1 DLX5 TPBG A2M CDH20 KRT6A ZIC2 CLIC3 SDK2 COL9A1 PAPPA GRHL3 SCEL LMO1 S100A3 TTYH1 C6orf118 COL5A1 MN1 OSR1 SEZ6 KRT5 HS3ST5 PLCL2 SGMS2 TFAP2A GPER1 NCF2 SERPINB5 HDC KRT33B MICAL2 GPC3 IGFBP5 BNC1 BIK PKP1 SPATA31A3 EFNA1 DSG3 ACTC1 LRP2 PSG5 KCNJ15 DBX1 SPRR3 PENK KRT14 VWF NEUROG3 F13A1 FEZF2 COL17A1 BMERB1 LRATD1 POU3F1 SMOC1 FOSL2 WNT4 GPR162 INSYN2B MOXD1 NT5E DRC5 SLIT1 RSPO3 ZNF585B P2RX3 ALOX15 MMP1 PKNOX2 NNMT KRT7 ANKRD1 CCDC92 RELN OLFM3 PXDNL IL31RA KCND3 DACH1 SMOC2 ETV3L MYH7 EMP1 WNT11 NPAS4 NRP2 HES1 KLHL38 SLC44A2 TENM2 SLC38A3 UROC1 NR2F2 IL1A CYP4A22 TNFRSF6B GJB3 ECM1 PTHLH SSC5D CRYL1 LAMB3 KANK4 TRIL DLK1 XCR1 SYNDIG1 GREP1 GASK1B THBS3 ROBO4 CGB8 ZIC4 TM4SF1 TRIM29 CYP26A1 DRD5 TMEM132C KIRREL3 EPOP CAMK1G MAP6 PGLYRP4 CXCR5 SPRR1B MYOZ2 MAB21L2 ALPK2 NWD2 IL36RN FAIM2 C5orf46 PTGES NXPH2 NTM KRTAP13-4 MFAP5 IGF2 ANKRD30B TBX18 ACKR2 TCIM CRYBA1 IGFBP3 TGM1 CSPG4 IL11 GRM3 TMEM88 SCGN LY6D MEIS2 HTR1A TMEM40 PLA2G2F EDN3 PKDCC PRSS57 NPHS2 PRDM12 CHI3L2 CIDEB MMRN1 ID4 MORN5 MEOX1 WNT10A TH IL1R1 GSX1 C11orf87 SERPINB2 TNNT3 ZNF467 HMX2 CEACAM21 CABCOCO1 UCMA WNT5A RBBP8NL PAX2 KRTAP2-3 SSTR3 TNFRSF19 DRD2 NOD2 MYL11 GBP3 PPP1R1B

Column: elife-68035-supp1.xlsx-vs_H1_hESC-iMEF-Unnamed_1
Genes (624): KRT9 DDI2 ZNF883 ENDOU KIF17 KRT14 LMOD1 MYO16 CYP1B1 DAZL SFTPA2 PGLYRP4 KRT6A BIK UROC1 SPATS1 KCNA1 CFAP61 HMCN2 DPYS CGB8 SFRP1 CLIP3 TFAP2A SERPINB7 GALP SLC38A3 KRT7 CLEC18B ZNF682 CLDN9 WDR49 MN1 ZNF253 DSG3 ATP6V0A4 TMEM265 DLX2 KRTAP8-1 SCRT2 KCNAB3 PNLDC1 TCIM NPR3 SORCS2 RBBP8NL KRT24 LUZP2 MAFB IRX2 SVOPL KCNN4 GJB5 OLFM3 LHX2 ZNF469 SPRR1B CGB2 DKKL1 SCGN UGT2B15 SPATA31A7 WNT5A TMEM169 FXYD6 ADAM12 MLNR KRT23 ACER2 NNAT PKDCC MYF5 IDO1 DMBX1 PAX6 GALNT9 FAP PIRT SMTNL2 C6orf118 HMX2 BEAN1 STING1 SOX1 CST6 GLI3 ADCYAP1 NDUFC2-KCTD14 CRISPLD2 MAP2 SLAMF9 PCDHGB7 PRSS56 COL2A1 RLBP1 LRRC4B CRYL1 CDH9 MYOZ1 SLITRK3 NIPAL4 SDK2 NID2 UTY PKNOX2 GJB3 OTOF C19orf33 KCNJ15 WNT8B BTNL2 FAM181A CCL25 NECTIN4 COL17A1 SYN3 KRT16 RHBDL3 KANK4 PAX8 LRRC17 HES3 FAM107A SEZ6 BGLAP EPGN CYP26C1 CDH23 EPHA4 IL22RA1 TNS4 LHX4 TCP10L SLC5A7 EDN3 GAS1 PEBP4 NTF3 DBX1 GREB1L SMIM5 CIBAR2 DCT HTR1D TMEM132C PCDHGB4 CDH17 CAMK1G WNT4 CABCOCO1 IGFBPL1 BARHL1 ZIC4 CNTFR CYP4F22 GDPD2 TRIM29 RASGRF1 GRK7 MYO3B GPC3 COX6B2 ULBP2 OLIG3 WNT1 LHX5 UCMA P2RX2 SLC5A8 TJP3 MYADML2 IL1R1 KIRREL3 LRRC4 DGKI ZNF662 RAB7B LAYN GALR3 HES2 C1orf105 SOX15 C22orf31 LRRC3B MFAP5 CADM2 DDX43 RTL1 BOC SCN4B DLX5 WSCD2 KCNH1 RASGEF1C CHI3L2 SYT10 PAX3 FAM228A OTX1 DAPL1 TRPM3 DSG1 PRMT8 CTNNA2 UPK2 SLC16A9 FMO4 CABP7 BMP7 PDYN CLEC10A BST1 INSYN2B REG4 ELAVL4 CD200R1L FAXDC2 C1orf87 NR2F1 VIPR2 MYH7 HHIP ZNF677 BAHCC1 RHCG PAPLN TINCR OTOR GABRA2 SYNC GRHL3 FBLN7 TEK TRIM55 IVL KISS1 ZNF354C GALNT5 CNGA1 HPSE2 LTB ZNF732 MYL11 SLC44A2 ATP1A2 TLE4 KCNT1 SOX21 C1orf21 FN1 FIGNL2 CDH6 NCR3 FEZF2 ANKK1 IFITM10 TYRP1 NR1I2 PRKN GREM1 PLA2G2F NT5E NRAP THBS3 BCO1 EGR4 COL3A1 PYGM EREG TM4SF1 ACSM1 GBP2 LMX1A DIPK1C KRT5 PER3 ILDR2 BLNK ASTN1 CEACAM7 KCNG3 NCAM2 DLL1 SMOC1 EGR2 COL5A1 SRCIN1 MYO7B FEZF1 MAP6 PRTG NOS1AP PIWIL2 C9orf50 CPLX3 EPHA5 MSLN PPP1R14C ART4 BNIPL SSTR3 ZIC1 KLHL40 MAPK10 INSM1 CGB5 TMEFF1 STK32A MMP1 PKD2L1 LY6D ABLIM3 PSG4 MMRN1 C17orf78 MC5R POU3F1 CLDN4 MOXD1 ASTL KRTAP13-4 ISLR2 LRMDA PCDHGB5 DRC1 CNTNAP1 SGMS2 EN2 HSPB7 ODAM ZNF880 SLITRK6 SNAI2 ZNF585B SERPINB2 KIF25 TNNT3 C11orf87 PROM2 ERAP2 CUZD1 TMEM40 CTSF DLX1 SALL1 CATSPERE MAPK4 PLSCR5 CNBD2 GAB4 SSC5D POU3F4 COL9A1 NAALADL2 NEUROG2 SCUBE3 GEM KRT17 RASA4B CRB2 SPATA31C1 IGFN1 MEDAG PTPRO TSPAN11 LRCOL1 SLC16A8 PCDHGB2 GGTLC2 LYNX1 GNA15 CTCFL PPP1R1B CLEC7A SLC16A4 PAMR1 C6orf141 MEOX1 NOD2 SERPINB5 SPRR3 HDC TBX18 STOML3 RGS4 KCNC3 BAALC TGFBI ABCA12 MAP1LC3C TACSTD2 SERPINA2 CYP4A22 OTOA HTRA3 ADHFE1 PSD2 TH PSG5 KLRF1 CYP26B1 GAGE1 OSR1 CXCL2 TNFRSF19 RIIAD1 FNDC8 SLC30A1 RSPO1 NR5A1 PSCA PLEKHB1 SLC17A3 TNXB SPRR2A NTMT2 SLC4A9 TNFAIP3 CRB1 SLC24A5 SLAMF8 KCNMA1 TEF DSC3 NGEF C7orf57 ID4 ID2 ACBD7 SMYD1 SLC6A16 KIF19 FHOD3 ARX SMOC2 MFNG PRRT2 PLAU RRAD DNAH8 LRP2 SESN3 ERP27 PKP1 CERCAM NEUROG3 C11orf96 FAM236A SECTM1 CSPG4 EPAS1 MYLK DUOXA1 COL1A2 SLC30A2 GNG8 STXBP6 FEZ1 CNTN4 TGFB2 CRISP2 WNT10A CCDC80 SHOX GREP1 SLC39A2 XG ADGRG1 HS3ST5 MGLL ANXA8 CMTM5 DLK1 SPATA31A6 IGF2 CDSN TTYH1 PDE3A SYCE2 IRX1 SYT11 ITGB6 ZNF521 ADGRG3 TIMP3 ECRG4 HES5 RSPO2 ADGRF5 ACKR2 KCNH5 SOX9 ITPRID2 PCDHB7 RNF225 SPNS3 PHETA2 AGR2 SLIT1 PSG1 LIX1 MEGF11 NPAS4 MAB21L2 CDO1 SHANK1 DHDH PTHLH SKIDA1 LEF1 KRTAP2-3 KCNIP1 GYS2 MYF6 OPCML TGM1 FIBCD1 GRM3 LAMC2 WNT11 KLHL14 TNF ARL4C FSBP APOC2 CACNA2D4 NPTX1 NPFF HHIPL2 HMX3 JPH2 APOBEC2 MUC16 TUSC1 NCAN XAGE2 PLAGL1 TAFA2 FILIP1 GSX1 FAM180A FAIM2 TRPM8 MEIOB LAMA3 SGCG NAALADL1 VWDE TCP11 ZNF503 LAMB3 SLC6A7 SPON2 VGLL1 DPF3 LRRTM1 WFIKKN1 ARID3C TRIML1 SLX1B EDN1 NECAB2 ICAM5 IL36RN CFHR1 GPR162 PCDH8 FFAR1 CD69 UGT2B7 VTCN1 LHX8 CYP1A1 FGF3 RNF223 SGCA ZBED2 SCN11A IGFBP3 CDH20 SIX3 AQP9 C5orf46 ACP4 CRABP2 SLC2A12 SIX6 PAPPA PADI1 SPX CITED2 UPK1B ZIC5 EDN2 ODAPH ANXA8L1 PCSK2 SEMA5B DAPP1 POU3F2 SYT7 GLIS3 CXCL8 FNDC1 NUAK2 PCDHGA11 CLIC3 CCN2 SCUBE1 SLC17A7 CAPS PTH2 CPXM2 ACRBP CNTN3 CBLN4 GABRG1 TGM2 TNFRSF6B JAG1 WNT6 PDGFRB LMO1 RAX

Column: elife-68035-supp1.xlsx-vs_AMIQ_hESC-iMEF-CM-gene_symbol
Genes (545): KRT19 CITED2 IRX3 PKDCC CPXM2 GAD1 CAMK1G NR2F1 PCDHGA10 KRT17 PCDHGC3 MMP2 BAHCC1 C19orf33 CNTNAP2 HSF2BP TMEM132C NYNRIN ACKR2 FJX1 PRSS23 MMP23B POU3F2 LTBP2 VIM PAX6 ITGA11 XKR5 FOLR1 CSPG4 MN1 WFIKKN2 FERMT1 LAMC2 LHX5 HAND1 NRP2 VWF ALPK2 TM4SF1 GBP2 CDKN2A A2M NTM TNF THBS2 TNFRSF19 TMEM265 TMEM40 DUOXA1 APCDD1 TMEM88 SLC44A2 MYO3B GAD2 NOD2 SOX5 MICAL2 GATA3 GLUD2 FBN1 COL17A1 GDPD2 NOG FIGNL2 S100A3 COL2A1 FBXL13 TCEA3 CDH20 LGALS3BP RTL1 LHX4 MAP1A HMX2 OTX2 TNFAIP3 NOS1AP SP100 GREB1L EFNA5 GUCA1A RSPO2 EOMES SLC27A2 LMO1 LMX1A CYP26A1 FLRT3 VTCN1 MAPK10 SEMA6D SMPD1 PDK1 SLITRK6 LRRC32 ADAMTS9 ITGB6 GREM1 OLIG3 KRT16 GLIS3 DAPP1 ARRDC3 PRTG FOXB1 S100A6 TNFRSF6B TFEB IKZF2 PYGM LOXL2 MUC16 DKK2 TRIL PCDH7 IER5L CDH6 SEZ6L MACROH2A2 THBD CCDC80 ZEB1 MAFB IRX5 LRRC4 NTF3 TGFB2 TNS3 BMP2 ATP1A2 RARB LIN7A SRPX2 GPR162 GPER1 KRT14 DEPP1 MMP11 KCNK10 MEIS1 DLK1 PAPPA GPRC5A EPOP TMEM119 TMEM132E WLS AGR2 HSPB7 SRCIN1 TENM2 VEGFC CDH11 DUSP1 SNTB1 FEZF1 EFS ILDR2 S100A14 CCKBR ODC1 ADAMTS6 GAS1 NR2F2 MFAP4 CLSTN2 DPP4 GJB3 DRD4 WNT10B PSD4 WNT4 IGFBP3 OAS3 YAF2 KANK4 ZIC1 TNC SP8 BNIPL MICOS10-NBL1 AHDC1 SLC2A1 HTRA3 PROM2 DACH1 COL8A1 EMP1 C11orf87 RIN2 PAPLN DRD2 SLC16A9 SLC22A3 RUNX1 TMEM169 TNRC18 BBS1 TRIM29 RBBP8NL CIDEB PLEKHB1 PPP1R1B RRAD KLF11 ERP27 CAVIN3 ARPIN SEMA3C ZIC5 C6orf141 SPTBN2 STRA6 PRMT8 SORCS2 PLCL2 ANXA8 PTGES IGDCC4 PALLD FZD8 IL22RA1 HHIP CST1 TACSTD2 PRKCA IFI6 ADRA2A RHBDL3 LAMB3 CPLX2 ZNF703 UPK1B AQP1 IFIH1 TIMP3 ADAM12 WNT7B FNDC1 BCO1 ZEB2 LRIG1 SLCO2A1 ID2 COL4A6 PRRX1 EVA1A CHI3L2 ACKR3 COXFA4L3 EPHA4 ZFHX4 HHEX NID2 SEZ6 DGKI TNFSF4 SEMA5A FZD2 ZNF467 LY6D CDKN2B CPA4 LHX2 RAI1 SYT10 CRISPLD2 MPZL2 SGMS2 CCL2 TRPM3 BMP1 EPN3 EPAS1 GABRA2 ADGRL4 COL1A2 CDSN HPSE2 FBLN7 WNT6 CA9 BLNK C1orf226 WSCD2 SDSL TCIM CRB2 ANKRD1 TNNT3 BOC ZNF423 KRT7 DSC3 SMOC1 SHANK1 SH3RF2 LIX1 TGM1 CYP26C1 LOX NT5E NNAT NDRG1 NPIPA5 FN1 PKNOX2 ZNF436 HOXB3 SLIT3 SLC16A8 NCALD ARL4C PHC2 FGF17 MGLL KCNMA1 ZIC2 JPH2 KRT6A TH TGFBI MAP6 MYLK EGFR WNT10A PTGS2 CSF1R SEMA5B ITPRID2 HAPLN1 EFNB2 THBS3 TBX3 ZNF469 SPHK2 IQCK ZNF69 CDH23 TRPC4 FAP KCNC3 RAX NAV1 CACNA2D4 SOX9 CUZD1 IER3 ZBED2 HK2 ITGBL1 NKD1 MYOF TBC1D9 NAALADL2 ZNF521 FGF11 COL3A1 ADGRG1 TENM4 MAF PXDC1 ZNF677 MOV10 SSC5D CYP26B1 SEC14L2 FHOD3 PTHLH SIX3 IRX1 FEZF2 IGF2 CTNND2 GBP3 AHNAK COL1A1 SYNDIG1 MFAP5 NECAB2 LRRC17 LMO3 ACP2 SKIDA1 CERCAM SFRP1 ITGB4 MAPK4 FBXO10 OTX1 STING1 TBX18 EGFLAM ZBTB22 PAX3 ZBED6 SDK2 IGFBP5 PTPRT ABLIM3 KRT5 EPGN LGI1 SLC24A3 SSTR1 COL13A1 LEF1 LOXL1 MEIS2 ECM1 WNT5A CASP4 ASTN1 ETV3L NNMT MSX1 LUM CST6 MOXD1 RSPO3 CYP1B1 FILIP1L BGN HECTD2 PFKFB4 FBN2 IRX2 P3H2 CAPN9 MBNL3 RTN4RL1 RHOBTB3 PCDHGC4 SOX21 WNT11 HHAT CNTN4 FOSL2 CNTNAP1 ADAMTSL1 HMCN2 POU3F4 PTX3 UGT1A6 VIPR2 SORCS1 GNA15 PKP1 GDF1 PDE3A GAS6 SCUBE3 ME3 CORO7-PAM16 WNT8B BCKDHA FST NPR3 TNXB C5orf46 GASK1B PSG5 IGFBP7 MEOX1 MXRA5 LRP2 COPZ2 ATP9A PLAGL1 NKX6-1 PDZK1 ALDH1A2 HMGA2 CCDC87 FZD1 FEZ1 MSLN MAP2 TRIM55 NPTX1 PPP1R14C BNC1 LRRTM1 COL5A1 ANKRD37 KCNN4 SP5 HTR1D GRHL3 APBB1IP DPYSL5 SMOC2 SALL1 ACTA2 SOX1 PCDH8 PAMR1 SCD5 FRZB HOXB2 GGACT DSG3 LAMA3 ARSG CCDC177 PLSCR5 HES3 ZNF503 STC1 SNAI2 SLC16A4 GALNT5 SETBP1 ANXA8L1 PCDHGB6 GLI3 PCDHGB7 CLIC3 CCDC92 KCTD8 HOMEZ LGR5 C1orf21 TFAP2A THSD4 POU3F1 STOX1 DRD3 TGM2 COL16A1 RGMA FOXP4 FOXJ1 COL6A3 KLHL14 KDM6B HSPG2 MMP1 OSR1 PRRT2 IL1R1 ENC1 DDIT4 P2RY6

Column: elife-68035-supp1.xlsx-vs_AMIQ_hESC-iMEF-CM-gene_symbol_1
Genes (453): CPN2 TCEAL6 CCNP PTPN7 NMNAT3 ADCY8 TAF7L ARHGAP9 SHISA8 TRIML2 FAM162B REEP1 TFCP2L1 GOLGA8J GPR143 SOX18 GNRH1 SLC7A14 NEB CD19 TMEM151A PHKA1 MCOLN2 ZNF182 TMEM74B DUSP9 RAB17 H2BW2 MOG FAAH2 ANGPTL6 USH2A ADAM33 GRPR PF4 SYP GUCY2D MOSPD2 SLC9A9 GSG1L LRRC69 TCF15 CD8A ZNF808 DNAJC12 RIT2 SLC52A1 CD70 CASP10 ZNF114 TCEAL5 TMEM171 TMC8 PABPC1L2A GJA3 EPHA10 HLA-DRA WDR72 CHRNE SLC25A43 ERAS TEC PRSS21 NEURL1 SH2D3C PGA5 CYP2E1 SGK3 S1PR5 P2RY1 MEFV TCF24 TRIM15 ZDHHC19 C5orf58 KCNH6 VSTM2B RAMP3 ZNF121 MAPK11 TULP2 PON3 CXCR2 ABCA13 AKR7A3 TEX13C MAB21L3 PVALB RGN NAT2 ACHE NECAB1 MAGEA2 CSH2 OVGP1 CLDN11 PDZD4 NANOGP8 RLN2 PPP2R2C RHEBL1 RAB20 TRIB3 CT45A10 TUBE1 ZNF665 CRLF1 TENM1 VSIG2 MS4A4E HRG BBS9 ITPR2 MAGEB17 TMEM212 USH1C ETV4 CBR1 STAC3 NPIPB15 IL21R DDX43 DND1 KLRD1 EDA2R SCARF2 EML6 HHLA2 C4orf51 VSTM1 SPARCL1 CSAG2 RASL10A PLEKHH2 UAP1L1 SBSPON IQSEC2 FRMPD4 OVCH2 TCEAL7 CLN8 LHX6 NLRP12 SLC35D3 EMX1 ANKRD33 RHBG SGIP1 PRSS3 SLC17A9 EFHB CD79B RNASE1 ABCC9 DNMT3L BHLHE40 SYT5 GOLGA6L4 MBP AIRE NLRP7 HHLA1 CHST9 CLC DPPA5 SMS ERICH5 ONECUT2 GOLGA6A ICAM2 GP6 CNR1 BEX5 GDPD3 TCEAL2 DNAAF4 FLVCR1 DTWD2 CR1L TSKS TMEM229B SLITRK4 CCDC172 ACOT11 HBQ1 LEFTY2 CEMP1 TRPC6 LCAT GH2 ISL2 KCNH4 KLKB1 IZUMO2 MARCHF11 DPPA2 MCOLN3 GBGT1 RAPGEF3 TRDN GPR3 GBP4 HBE1 SCN3B MGAT4A GFAP SPOCK3 MT1H NPW MPP1 KDM6A CD7 PKD1L2 ZNF483 CRYGD ZNF578 NCMAP HCST KANK3 TCL1A ERVFRD-1 TNFSF9 ARHGEF15 EGFL6 IL6R ZFP92 CSH1 NUPR1 ABCG1 TNFSF10 PCDHA1 FXYD3 GAL SPR NPM2 ZFP42 RAB33A CHST1 ZNF799 GAB3 SAPCD2 BCAS1 ICA1L SCARA5 FADS6 TM6SF1 SLC22A16 IL6 KCNJ3 GDF3 STARD8 PRDM7 TAC1 GREM2 SHROOM4 RAB39B BEX1 ARSL NEK5 TMEM200B GUCY2C MYH2 TCEAL9 BHMT2 PCSK9 HJV PYY NTN4 PCP4L1 FSIP2 AMN RASAL3 SLC5A9 GDF15 POLR2J2 KCNJ8 MT1G NPNT DCDC2 CTAGE4 MMEL1 DPEP3 SMIM11 RBM46 HSH2D IFIT2 GOLGA4 DISP2 HLA-F DPPA3 CSMD1 AZGP1 DMXL2 APOOL GDA NANOG NTS PCDHB5 VAV1 CYP3A5 ZNF528 KLK8 CR1 PKIB ZNF165 GCNA LGALS12 IL16 CIMAP3 CALB1 BATF3 RBM44 SLC13A5 CAPRIN2 GABRE TMEM232 SOWAHD GNA14 KIF12 RUBCNL MAGEA4 ZNF674 NPPC NRSN1 TBC1D8B C4BPB MAFA HCLS1 ACOT9 EDNRB GTF2H2C_2 MX1 KLF18 MYEOV NUPR2 PROK2 AADACL3 CPO MUC12 MCF2 SPRY4 ANKRD29 RAB26 SLC15A1 HBA2 MORC4 GLRB SLC38A4 ZFYVE28 AMY2B TNFAIP6 ZNF511-PRAP1 CFAP95 CACNB4 RTL9 RGPD6 GABRD HERC5 SEC14L4 GSTT2B TUBB8 TMOD2 DLL3 RENBP DDIT3 ZNF600 CCDC68 PIK3AP1 CCNA1 NPY1R ITLN2 TBX1 PNMA5 ZFHX3 MAGEB1 TRPM2 ALOX15B SPIN2A GTSF1 CATSPERQ GRIN1 MOSPD1 IL20RB HPGD CA10 IAH1 TMEM81 MATN4 SPMIP8 SLC16A7 AASS MDGA2 FTCD SCARF1 ENTPD2 PABPC5 GH1 TNFRSF1B CFP SERPINB9 AKAP19 ACTA1 LRFN5 TMSB4Y SUSD3 MUC5B BSND PDCD1 ITM2A PCDHB3 ZC3H11D MT1F ITGB1BP2 PABPC1L2B TESPA1 NRK ACVR1C CXCL6 ZFP57 SYT4 ITPRID1 PCDHA7 RASIP1 TRPM6 TTC39C PARP15 SULT1B1 TRAPPC3L GIP PLLP ZNF525 KCNJ10 SLCO4A1 CLRN1 HLA-DMB NPY5R CACNA1F IL23A UGT3A1 ACSM2A CBR3 KLHL34 TSPAN7 CYSLTR1 CDX4 LHFPL1 UTF1 BCAN CSAG3 SCML1 KCNS3 ARRB1 OGFRL1

Column: elife-68035-supp1.xlsx-vs_AMIQ_hESC-hAEC-CM-gene_symbol
Genes (350): WNT6 CFAP77 KLHL14 TAC3 RHCG EDN1 DDI2 FIGNL2 PCDHGC4 MSLN LMX1A MT1E STXBP6 GREB1L C1QL3 CORO7-PAM16 HS3ST5 SMN2 ID2 KCNH2 CYP26C1 LTB4R2 TNNT3 C6orf141 FRZB MAFB PKDCC SEZ6 PDZK1 ACKR3 DSG3 DUOXA1 FOLR1 KCNC3 ETV3L SMTNL2 DUOX1 HAND1 HPSE2 GPRC5C BTBD17 LRP2 CCDC160 ANXA8 PYGM SOX1 FLRT3 CUZD1 MACROH2A2 ZIC1 KIF19 LHX5 BLNK PTH1R OTX1 FEZ1 LIX1 KRT16 MAPK10 ARRDC3 RTL1 NXPH3 CNTFR MISP MEOX1 CRB2 ANKRD37 SLC8A2 CYP26B1 GREP1 SIX3 PRTG CLIC3 CEND1 MT1G PLSCR5 HTR1D LY6K SKIDA1 NNAT TACSTD2 PDE1B NRCAM NOS1AP MAPK4 CABP7 TRPV3 COL17A1 TRPC4 LTB VWF LFNG AGR3 NCAN CST1 TAFA2 ANXA8L1 NECAB2 MBNL3 LGI1 PCSK1N OTX2 APOA1 ADGRG1 NPIPA2 PROM2 BNIPL CA3 S100A14 PAX6 LMO1 ZNF521 GJB5 TINCR HES3 GLT1D1 PAMR1 MYL11 PCDH8 PNMT ASTN1 SLC15A2 PLCL2 MB SMOC1 UNC13D WNT2B NPIPA3 C11orf87 NLGN3 CPXM2 SLC16A9 CAPS CHI3L2 GRM3 FOXP4 MT1H ABHD14A-ACY1 CRABP2 DPF1 NOG MYO3B UGT1A6 GARIN1B TBX18 PAPLN CAMK1G KRT7 RPL9 UBXN10 FXYD6 KRT5 C1QTNF4 SLIT1 SOX3 PTGES PRRT2 OCA2 CST6 SFN WNT4 GPC3 WNT10A NFE2 BOC LHX2 KANK4 FGF17 LRRC4 ZNF385A LRRTM1 TMEM40 TTYH1 SLITRK6 GNA15 WNT11 PPP1R14C MAPK8IP2 OPTC CPNE5 CTNND2 CYP26A1 TMEM132E BIK ALOX15 CRISPLD2 TTYH2 PLA2G7 DDIT4 SDK2 ILDR2 LGR5 FNDC5 FBLN7 TRIM34 EPHA4 TRPM3 SEMA6D GJB3 DRD2 DLK1 TNF PEDS1-UBE2V1 ITGB6 MAP2 NPTX1 NGFR IGF2 PTPRT PKP1 GATA3 C16orf89 GDPD2 LIN7A IRX2 P2RX2 IRX1 TMEM88 TRIM29 RSPO3 ACKR2 TGM1 P2RY6 LIMCH1 LAMA3 LAMB3 MEGF11 UPK3B LRMDA CPLX2 WNT10B HRH3 KRT6A VIPR2 HMX2 OLIG3 SP5 PSTK RPL17-C18orf32 SLCO2A1 FEZF2 NPPB FABP7 CACNA1E MFAP5 COL9A1 CDKL1 LRRN4 PPP1R1B FREM1 GNG3 MSI1 BMP2 LEF1 MDK C5orf46 B3GNT3 CSF1R UQCRHL CACNA1G DISP3 POU3F1 SLC30A2 AGR2 COXFA4L3 TNXB POU3F4 ZBTB16 FEZF1 IGFBPL1 WNT8B ATP1A2 NKAIN4 EPOP HHEX SOX21 GALNT9 FST DHRS2 WSCD2 OSR1 NRXN2 HCK EFNA2 PSG5 LYPD3 STK32A ZBED2 DAPP1 TSGA10IP KRT14 SELENOP KRT19 PNCK TTBK1 C1orf21 NECTIN4 NPIPA5 VTCN1 TMOD1 SEMA5B TMEM132C CLIP3 ADPRHL1 RND1 TMSB15A SRCIN1 RHBDL3 ODC1 DRD4 SFRP1 CLDN9 KCNK10 TMEM265 TJP3 SLC60A1 CDSN MUC16 LRRC4B SERP2 HESX1 PLEKHB1 GRHL3 CDH23 LSAMP PDYN EPAS1 SACK1A EFNB1 SLC2A1 MPZL2 RAX LMO3 TCIM SLC38A3 CITED2 CCDC177 UPK1B SCN4B S100A3 IL22RA1 DPYSL5 GPR162 MUC20 JPH2 EPSTI1 DIO3 KRT17 CNTN2 MAP6

Column: elife-68035-supp1.xlsx-vs_AMIQ_hESC-hAEC-CM-gene_symbol_1
Genes (443): SRPX SCN9A EDIL3 MMP14 BGN EVA1A GREM2 CD302 RUNX1 PDGFC LCP1 CD248 BDKRB2 BTN3A3 MOXD1 NCAM2 WNT5B ITGA10 NETO1 PWWP3B RAB27A ADAMTS18 PLXDC1 MSC EGFLAM AZIN2 CHMP4C CHRNA1 GRIK2 COL6A1 SNAP25 CDCP1 IGFBP5 LOX FILIP1L COL6A3 NALCN ADAM9 CLIP4 DND1 CD68 SIGLEC15 SERPINE1 THBS2 ENG MDN1 OSMR MCTP2 NPAS2 ECM1 TIMP3 GPAT2 TNS1 DLX1 SEMA3A ACTG2 HOXB3 SYNE1 SOCS3 CLSTN2 MT-ND6 JAKMIP1 LMO7 FKBP9 DRP2 AFAP1 MAML2 ADAM19 GBP1 GDF5 CBR3 IGFBP7 NTN4 NRP1 DLC1 PTPRE POU2AF1 PTX3 ZNF25 SP100 CD82 SULF1 CRIP2 CTSK ADGRL4 SIX1 HIC1 COL8A1 SCG2 RCAN1 IL13RA1 IFI16 ITGB3 ULBP2 FAP ABLIM2 CDKN1A GATA6 HOXB2 OXTR TNFRSF10D LIF FAM114A1 ISLR SPIRE1 SPOCK1 KLF2 LRFN5 DPPA5 FBXO32 NR2F2 TGFB3 KCNIP1 SHC3 COL4A1 ZEB1 ZFYVE28 SSPN CSPG4 KIF26B TMEM119 INKA1 AFF3 NNMT CASP4 CHST1 CYBRD1 CD274 PTCHD4 EREG MSRB3 CTHRC1 COL4A2 LRP10 COL8A2 HPGD FLI1 VDR CES4A PITX2 COL25A1 HMCN1 CNRIP1 PLOD2 ITGBL1 DCBLD2 ELK3 IQGAP2 MPP4 COL6A2 RBMS3 ITPR2 INPP4B PRNP MAP3K7CL TNFRSF6B EPS8 RUNX2 VAMP5 SLC30A4 NBPF20 EMILIN1 PAX8 MXRA5 TIMP1 PCDHGA3 COL11A1 UBA7 PLXNB3 UNC5C MRC2 PIEZO2 PDLIM3 COL22A1 DOK6 TNFAIP6 GRIA4 MAP1A PLSCR4 SYTL5 CCPG1 CD70 LEFTY1 SSC5D LAMC3 ANKH ALDH1L2 CER1 NBPF14 ZNF600 PRRX1 PCED1B NODAL ADAMTS12 KCNK3 UAP1L1 PDK4 DUSP6 CMKLR1 TNFRSF11B PPP2R2C TMED7-TICAM2 NR4A2 KLHL34 AEBP1 OAF PDCD1LG2 FBLN5 NT5E CEMIP VCAN FRMD6 IL6 GBGT1 LRRC15 GNA14 CYTL1 RGS16 RAB27B WNT3 ABCC3 MICAL2 STARD13 FN1 APCDD1L GDF6 TMEM171 NFIA CEMP1 MGP NFIX NPY1R PTGS1 TRPA1 SLC16A7 CALHM5 MPP1 FAAH2 SPOCD1 TM4SF1 MYH2 PAPPA LOXL4 DDR2 TRPM2 ONECUT1 DPYD GSTM3 FGF8 TAOK3 CCDC68 TLCD2 FBN1 PTPRB B4GALNT1 RGS4 IDUA FGF5 ADAM12 TGM2 ACTA2 CRLF1 GBP3 TTC3 ADGRF5 DAB2 GTF2H2C_2 HSPB6 RNASE4 DLG2 INHBA GOLGA6L4 TBXA2R GXYLT2 PALLD GREM1 ITGA11 ARHGAP18 SLC8A1 MT-ND5 RARB VSNL1 ETS1 ATP10A SFXN3 ATP10D SAPCD2 GDNF HAPLN1 COL5A2 MT-ATP8 HAS2 PCDH10 EXTL1 MOG MAPK11 CCL2 ANTXR2 LTBP2 NCKAP5 ITGA1 SLC4A4 NPR3 MMP2 ITGB1 COL10A1 GLT8D2 DKK2 DIRAS3 CDH11 GLIPR1 CHSY3 SNED1 SYTL4 SVEP1 PCDHGC5 FIBIN TENM2 COPZ2 HHIP CCN4 BTBD8 LDLRAD4 KDELR3 LAMA4 GPRIN3 MMP1 SYNC ADGRA2 CDH13 PLPP4 ERAP2 THBS1 RFTN1 NBPF10 PHLDB2 ARSJ HEY1 SERPINA9 MVP NMNAT3 LGALS1 ELN COL1A2 RIN2 ATP8B1 MBNL1 VEGFC ADAMTSL1 CALD1 SP140L ST6GAL2 DCDC2 CD109 F2RL2 FKBP14 BICC1 KLF9 ARHGEF28 STING1 TRIM6-TRIM34 HSPB7 NANOG GPC6 ST3GAL5 GDA CXCL6 GALNT5 ARID5B TCL1A DOCK10 TNC KIAA1549L ANGPT1 LEFTY2 TLR4 POSTN DYNLT3 TBX2 SORCS2 DCN ZMAT3 NUPR1 ANKRD1 TGFB2 TMT1A F2R PLA2R1 VCAM1 GDF3 DNAJC12 EMP1 SH3RF3 DPPA2 COL5A1 KIAA1755 STAMBPL1 PDGFRL AMIGO2 NFIC PRSS12 GDF15 HCLS1 CERKL RAB17 HTRA1 TNFSF4 PKIB SCARF1 AQP1 SEMA3C NTM CCN2 COL15A1 CPA4 GPR68 LTBP3 GRK5 SPOCK3 HRH2 COL5A3 GJB2 LRRC17 HS3ST3B1 CD44 HRH1 RCN3 TFCP2L1 ADAMTS14 ARHGAP22 KAZALD1 COL12A1 COL1A1 SLCO4C1 SERTAD4 SRPX2 ANPEP MEIS1 PLAT C1QTNF1 NR5A2 PLBD1 ITGA4
